Paper: PMC6966810
Gene lists read by software from the paper's tables and supplementary files (Rummagene). Names were converted to human gene symbols, whatever the organism studied; row order is not kept.

Column: 12885_2020_Article_6515.nxml--Gene_Symbol
Caption: In Stage I, 4 MM patients aged 64.5 ± 4.5 years with **2**  Top 10 upregulated and 10 downregulated circRNAs in MM patients compared to HCsPTK2ATICRNF217RERESETD5NAGPAKCNQ5CSPP1SFMBT2UGGT2AFF2WWC3SLAIN1WDR37DNAJC5KLHL2IQGAP1AL137655ASAP1
Genes (18): SLAIN1, SETD5, KCNQ5, ATIC, WWC3, CSPP1, AFF2, WDR37, SFMBT2, PTK2, ASAP1, KLHL2, IQGAP1, NAGPA, UGGT2, RERE, RNF217, DNAJC5
